Paper: PMC12643517 (part 2 of 2)
Gene lists read by software from the paper's tables and supplementary files (Rummagene). Names were converted to human gene symbols, whatever the organism studied; row order is not kept.

Column: jciinsight-10-196018-s218.xlsx-Baseline_to_6_mo-Gene
Genes (9): RPL5, LYLDT1, NQO2, PNPLA4, OCIAD1, NDUFB8, GATM, CFAP68, SUCLG2

Column: jciinsight-10-196018-s218.xlsx-Baseline_to_2_yr-Gene
Genes (141): SOWAHC, ZNF689, UPK3BL1, COPG1, TMEM8B, HILPDA, CCNT1, HINFP, RPS5, DBP, NDFIP2, CDC50B, MRPS25, C6orf136, INO80B, LZIC, TXN2, VKORC1, PRPF19, TSPAN11, TMEM119, VPS54, DSC2, NPTN, MED19, PEX12, TBX1, RTL8A, MVP, ROGDI, ATP6V0C, ATF2, GSTA2, KIAA1191, KIAA1143, ARNT, SORBS3, H1-2, SYPL1, KPNB1, FGF14, CBLL1, ARHGAP5, SNCA, KCNJ16, MAOB, MDH2, PCMTD2, DENND2B, RDX, TNFSF15, LACTB, GPR37, PPDPF, DCTN4, BOD1, SRRM1, ZMAT1, ATP6V0E1, GRINA, POLR2J, C16orf89, UHMK1, MXRA7, LACC1, SVBP, JAK1, FBRS, ZNF10, CENPP, SERINC1, RIOK2, MLST8, CKMT1A, RNF130, ARL2, ELK1, STK25, TCEA1, EIPR1, IL20RA, SCP2, PPP1R35, PRR15, RBM12, PURA, SRSF6, TIMM10B, NUDT21, RPS27, LONP2, BTNL9, CPSF4L, EPHX1, UNK, IQSEC2, SF3A1, CHAMP1, RNASEK, NIF3L1, PBXIP1, HCFC1R1, ARB2A, RGS5, ZFR, NFS1, FBXW4, CFAP68, BRCA2, SMARCE1, CYB5D2, LATS1, ZBED5, CRTC1, ZNF791, CTSE, ZSWIM1, POLR1G, SLC39A6, EXO1, PAMR1, FOXG1, PLSCR4, ZNF184, MFAP4, MDM2, CMC4, TRAP1, SPIB, ALDOA, USP21, CD109, OCIAD1, MGAT4C, GATM, NOP10, NKRF, HNRNPH2, NUP35, MRPS2, NPBWR1

Column: jciinsight-10-196018-s218.xlsx-6_mo_to_2_yr-Gene
Genes (197): NCAPG2, SPIB, UAP1, HPGD, SYPL1, TXNRD3, BASP1, ITGAV, SORBS3, CCL3, HHEX, BCL2A1, CSNK1G2, PHF21A, TOM1, SLC11A1, SELPLG, NIF3L1, LRPAP1, PTAFR, SNX22, SH3KBP1, DOK3, ZFYVE21, ZEB2, UHMK1, SSH2, SNRNP70, SERPINA1, ADGRE2, REEP5, MAPK3, CDA, SLC35A1, UBE2A, TAF10, DENND5A, ZNF597, MIGA1, FBRS, SLC2A13, EGR3, TREML2, ASH2L, KIF5B, SNX10, CTSE, MBOAT7, GMFG, NINJ1, CREM, TEF, VEGFC, GNAI2, MED19, MED15, UTP6, ALOX5AP, CAGE1, PIM2, COPG1, ZFP36, TNF, SOWAHC, KDM6B, PRR13, BEST1, FLOT1, SUCLG2, CD83, TNFSF15, TAGLN2, MCEMP1, PRR14, P2RX1, ACTN1, NR1D2, CSF2RB, SYNJ1, AP3M1, MAP3K21, BMP6, NFYB, SRGN, API5, GRIK4, C3, PXN, TNFSF14, GLUD1, TNFAIP6, OXR1, MRPS2, PMVK, RNASEK, GNG2, C5AR1, PLIN4, TNFSF8, POLR2J, SIGLEC14, CXCL8, CSRP2, SAMSN1, TSEN34, RARA, RIOK2, S100A11, HCFC1R1, LONP2, SLC2A3, ITGAX, C6orf136, CYTIP, MYADM, TAGAP, AQP9, TLE4, RAB5C, RRN3, LCP2, STARD7, STAT5A, DBP, USP22, SCLT1, CXCR5, ADORA2A, PRMT3, LSM11, LIPN, NUP133, OLIG2, WBP2, MDH2, NOP10, GRINA, PPIF, RBBP4, GRAMD1A, NAMPT, OSM, ZFP36L1, RCN3, CD53, SOD2, ZNF680, ARHGAP5, PHACTR1, ELL, RAB8B, SLC1A5, AKIRIN2, SRRM1, FCAR, LIFR, MAP1LC3B, TGFB1, GPR65, H2AX, DTNBP1, PPP1R18, ATP6V0C, PPP1R15A, ZMYM1, CEACAM3, TNFRSF1B, SCP2, LITAF, TBX1, LMNB1, SMARCE1, SCARF1, CCL3L3, SKIC3, CXCR4, NFKBID, KLHL33, G0S2, EPS15L1, SCIN, ATL2, RTL8A, TRAPPC13, INO80B, IL20RA, CRYZ, VPS54, ASB13, CRTC2, TNFRSF1A, PRXL2A, SDHD, ZNF770, ADGRG3, ETAA1, GPSM3

Column: jciinsight-10-196018-s219.xlsx-Timecourse-Gene
Genes (153): ACTN4, EFCAB11, S100A10, FLII, EIF3B, NARS2, STAP1, PPP1R11, IFT20, UBFD1, PRKACA, PPL, DNAJC10, MICALL1, MICU2, NUDT12, PCIF1, STK11IP, SLC39A4, MAP3K21, ABHD10, EVPL, BCCIP, TMPRSS11D, DDX39B, RELA, C17orf58, CRBN, ADGRF5, HNRNPLL, TNKS, XPNPEP3, TOR4A, RALGPS1, CBLL1, TMEM243, NIBAN2, ZNF570, SEPHS1, LYPD3, BCAR1, ZNF185, KIZ, PNPLA4, ZNF277, TMEM216, CEP44, ZNF302, RYR1, C12orf76, HDAC1, PNLDC1, NKIRAS1, SCCPDH, TMUB1, TIMM13, RNF180, TGM5, GCC2, MT-ND4L, PSMD11, RETSAT, TAX1BP3, CCDC12, SUCLG2, IL33R, ISCA1, PLG, MT-ATP8, GALK1, PRH1, P2RX4, AKAP13, FNDC10, LRRC1, VAV3, DPP9, DSC3, CCM2, SF1, SPPL2B, OR2M3, SLC2A13, MRPL34, PTPN13, TCF23, RAD18, PRR14, BRD2, DAPK2, SRRM3, GANC, PARP6, LYRM2, UCKL1, PACS1, KRT13, ZNF273, PLAT, ACBD5, MYPOP, SH3BGRL3, LAMP1, EEF1D, S100A2, CKMT1A, C4orf33, AGAP3, ZBTB7B, CBLC, INA, C6orf47, MATN2, FAM216A, THRB, GSK3A, CSF1R, DSG3, TSNAX, UBE2E1, SCOC, HNF4G, CD99L2, CAPG, TMEM178A, FAM50A, ALDH5A1, ACP1, LSAMP, MARK2, SRP9, GPS2, LAD1, ARLN, S100A11, CDK11A, SNRNP70, DPH5, SCN4B, COPS8, ABHD17A, PACRGL, KIAA0825, MLF2, ZNF706, BLVRB, COQ3, TEKTIP1, CSPG5, THYN1, ZNF652, SDHAF4, GSTZ1

Column: jciinsight-10-196018-s220.xlsx-Baseline_to_6_mo-Gene
Genes (69): IQGAP1, ST7, ORM1, UTP6, SOD2, PHPT1, ZNF576, GCA, ADORA2B, G0S2, TCF7, SPPL2B, PPP2CA, RAB8B, SLC2A3, RNASEK, ZRANB2, SAYSD1, MRPS25, ATAT1, SHKBP1, RAB5C, TEKTIP1, LRP10, BOD1, TPM3, ZMPSTE24, ANKZF1, ZBED5, HPSE, RGL4, SSTR3, MME, GPR84, PRR13, RHOA, MICU1, REEP5, ATL3, FMC1-LUC7L2, GOLGA6L9, VASP, SUMF1, HCLS1, LACTB, AKAP10, WDR62, EHD1, ZNF202, MAP4K4, TSTD2, UBA2, PTX3, OSM, SEC11A, PTBP3, INSL3, DOC2A, EIF3G, IER2, MIMS1, MYADM, SPDYA, MAP1LC3B, BST1, PGLYRP1, SELENOI, NPIPB7, S100A12

Column: jciinsight-10-196018-s220.xlsx-Baseline_to_2_yr-Gene
Genes (276): ORM1, FMC1-LUC7L2, CSNK1D, ZNF652, MYO3B, CSGALNACT2, RHOA, TET2, UBE2R2, PECAM1, MAP1LC3B, TGFB1, TOMM7, GATAD2A, UBE2E2, HCLS1, NFKB2, STAT5A, CRISPLD2, NQO2, ENTREP1, ABCD3, SCARF1, NAA30, LILRA1, NDUFAF2, RPS3A, RNF11, MCEMP1, MICU1, SFTPD, RGL2, LRRC7, INA, EHD1, PTAFR, WAPL, NOP10, USP38, TPM3, SH2B2, YME1L1, RPS11, SLC35F5, TIMM50, BOD1, SPAG4, TNFSF15, AUH, EXT2, ASTL, WASHC3, CRLS1, CLEC4A, PAG1, SOD2, EPN2, RPL23A, PEX2, RRM2B, SEC11A, SEMG1, CXCR4, ATAT1, GNS, ZNF337, IRAG1, TSPAN15, MUC16, ADM, NAP1L4, LEPROT, RMND1, TRMO, SPDYA, SLC71A1, UBE2E1, USP49, MCTP1, HASPIN, PRR13, RAD23B, IL18R1, PYCR3, GPCPD1, PTPRE, ZRANB2, PPP2CA, RAVER2, SSTR3, PCBP1, GOLGA6L9, KLF13, MAP4K4, ZNF846, SVBP, UTP6, THAP5, ASAP1, BMP6, HIF1A, GPR84, ZSCAN26, NUFIP2, SLF2, LYVE1, JAK1, ZNF114, ZFAND1, GK, CPPED1, KLHL33, CUL2, NDUFA11, TMEM258, GOLGA2, CAMK2D, HLX, RABL3, ZMPSTE24, ADPRH, RRP15, ERLEC1, MAP2K3, RPS27, RPL5, CDV3, SLC10A7, IER2, IL1A, DHRS4, PPDPF, ARHGEF11, RPS27A, ZSWIM6, DPM2, WDR48, KLC4, BRD2, DHPS, C8orf33, TP53INP2, EIF3G, FBXO9, MIMS1, DDX39B, BUD13, MBD2, PIK3AP1, EIF5B, FTO, RPL4, CD14, PDCD5, MIF, CCN5, OST4, PREX1, SIPA1L1, MTRFR, RBM14-RBM4, SART1, DARS1, CBL, UXT, TIMM10B, ACSL3, STX12, YBX1, POLR2M, CCDC92, STAT5B, GRB10, NUMB, WWP2, LIG4, RPH3A, WHRN, ZFAND6, LMNB1, RPS12, SMN2, ZSWIM1, PTX3, PLEKHG5, PTBP3, TNFRSF8, ZNF782, ICAM1, CMSS1, IBA57, KLHL8, HPSE, NUP160, RPL38, NPIPB7, RAB8B, HPRT1, SUMO2, ZNF319, AIDA, USP30, CTDSP2, SLC7A7, PICALM, PTPRJ, RPL24, TSEN34, VAPA, UBA1, RHOG, NRAS, C12orf57, EIF2D, LSP1, TSTD2, ZDHHC19, UHMK1, PPIF, QPCT, ERAL1, RCOR1, DPH6, AKIRIN2, LIN7A, FBXO22, BCR, ZNF438, C19orf38, SLC25A32, SPTAN1, EEF1D, VCPIP1, PNPLA4, PHPT1, ARID3A, PXN, LITAF, LRP6, TMEM65, HHEX, ACIN1, RPS6KA6, HDLBP, LRP10, NADK2, GATM, FGF11, CTSE, E4F1, GPD2, RGL4, ANKZF1, DCUN1D4, PLK3, LMTK2, ITGB1BP1, SNRNP70, MLST8, ATF1, DPH5, RPS5, BTBD19, AP5M1, MIB2, MOCOS, KMT5A, UBE2D3, TMEM134, MBOAT7, MRPS25, F8, COL28A1, RPL15, PGLYRP1, TRIR

Column: jciinsight-10-196018-s210.xlsx-Baseline_to_6_mo-Gene
Genes (156): GPBP1, INSIG2, HPGD, DLGAP4, MTCH1, RHOA, GTF2E1, U2AF2, S100A11, HSPE1, ZNF579, RNH1, PCBD2, UBE2E1, AGPAT2, C6orf47, NUP35, SAMD4B, ZMIZ2, TIMM50, CBLC, KLF11, ABHD17A, GAK, PPP1R11, CTSE, PRR14, C19orf53, SPINDOC, FCRL4, MRPL32, RNPS1, PIAS2, BRWD1, ZBED5, BCL7B, SH3YL1, DOC2A, TXNDC16, UBE2L3, NUP107, CEL, BCAP31, UHMK1, GNS, S100A10, CAPG, NXPH2, SLC39A4, MIF, COQ3, ZNF184, NRBP1, CCM2, SKIC3, UBR4, PMPCB, KRT6A, PCMTD2, HNF4G, HMGN4, CCL24, RBM42, AP3D1, NUP160, FLII, EIF4A1, ARHGAP4, RAB4B, ADGRF5, API5, PRMT1, TMUB1, MOCOS, RBM12B, EID1, JSRP1, DRAP1, SEZ6, CRIP2, SH3BGRL3, HHIP, NFIA, SH3BP1, H2BC12, SACM1L, ZNF706, POU2F3, BLVRA, IBTK, LYLDT1, TBCB, ALYREF, FAM216A, THAP5, PRH1, GNG4, BACC1, LENG1, KLHL8, SPTSSB, RAD18, ACTN4, FAM50A, STAP1, CMSS1, C5orf63, MTA1, ADAMTSL4, SAYSD1, ALDH6A1, CFL1, H2AX, ZC3H3, ATXN2L, SEC61B, LLGL2, NDUFAF8, RELA, HPS6, DCUN1D4, ZBTB7A, PDCD5, IL33R, PLP2, SGTA, SCP2, NRM, ACADSB, PPA2, ALDH5A1, CSF1R, ACOT2, PLEKHG5, SPG21, MICAL1, SART1, MRPL11, SRP9, BLVRB, CCT6A, PPP1CC, AP2A2, DDX39B, MYPN, ZRANB2, SPTAN1, PCIF1, S100A2, KRT6B, CSPG5, ZNF570, EIF3B, MYBL2, FAM174C, SLC5A9

Column: jciinsight-10-196018-s210.xlsx-Baseline_to_2_yr-Gene
Genes (144): ATP6V0C, KRT6A, ZBTB11, RCOR1, STAP1, PACS1, SF1, INSL3, CMC4, RRN3, IQGAP1, MNT, COQ3, ZNF570, GLS2, SCOC, NRBP1, ECI1, CEL, EIF3B, CLDN22, INA, PEX12, S100A11, BRD2, PPP1R12B, CRBN, NUP35, DNAH14, ATXN2L, BAZ1A, PLEKHG5, C11orf96, EID1, SAMD4B, FBRS, IVL, ZNF302, LRP10, CFL1, IL33R, GTF2E1, AP3D1, NCSTN, PRDM1, MYO9B, NSL1, ABHD10, SRP9, INSIG2, LENG1, MVP, PPP1CC, NDUFC2-KCTD14, NFS1, OTUD5, NMNAT3, ZNF184, MGAT4C, PPA2, SHQ1, MARK3, SCAMP1, SLC10A6, IARS1, LYPD3, ZRANB2, SLC5A9, CSNK1G2, UQCC6, RHOA, GNAI2, GEN1, NIBAN2, RIN3, OTULINL, SCIN, ZBED5, CLEC17A, MOCOS, PRUNE1, CENPE, MARK2, SLC2A13, ARHGAP4, DSC2, NECTIN2, CXCR5, FRS3, PTPN6, IBTK, PCIF1, SH3YL1, SPDYA, PRR13, AGPAT2, PARS2, HFE, GATAD2A, CENPF, ZNF717, WAPL, ZNF710, CAPZB, H2BC12, GABARAP, ACTL6A, SHKBP1, ACTN4, ARC, UPP1, PCBP1, MICAL1, SEPHS1, RGPD5, NFKBID, PRR14, WBP2, ZC3H3, MAP7D1, PLCB2, PPP1R11, OR2M3, CPSF4L, TPM3, API5, PLP2, GPN3, ZNF770, CA12, PPP1R16B, RAD18, SH3BGRL3, MBD6, GLDN, ISY1-RAB43, ACADSB, ADAMTSL4, MICU2, NARS2, POU2F3, UNC13D, FAM174C, PLEKHG4B

Column: jciinsight-10-196018-s221.xlsx-Figure_2B-CXCL8
Genes (10): IL1B, NLRP3, SERPINA1, CXCR4, MX2, CETN3, SPRR3, CXCR1, TGFB1, TNF
